Paper: PMC9541377
Source: Rummagene, which extracts columns of genes from supplementary tables. Genes are given as human symbols even where the study used another organism, and not in the table's order.

Column: GCC-61-622-s002.xlsx-Table_S1-TruSight_Oncology_500
Caption: nucleotide variants and small insertions & deletions, copy number variations, and fusions, see Table **S1**  Table S1 List of genes analyzed by the Illumina TruSight Oncology 500 for small variants (single nucleotide variants and small insertions & deletions), copy number variations and fusions, respectively (source: https://www.illumina.com/products/by-type/clinical-research-products/trusight-oncology-500.html). Table S2 Sequences of primers used for germline genetic testing of MUTYH mutations. Table S3 Small variants and copy number variations detected in the H3 G34V‐mutant glioma. Table S4 Small variants, fusions and copy number variations detected in the H3 K27M‐mutant glioma. Table S5 Summary of clinicopathological characteristics and MUTYH mutation status of CNS tumors tested using the TSO 500 NGS panel in our institution by this time, except of the presented H3 G34V‐ and H3 K27M‐mutant cases  Click here for additional data file
Genes (522): ABL1 ABL2 ABRAXAS1 ACVR1 ACVR1B ADGRA2 AKT1 AKT2 AKT3 ALK ALOX12B AMER1 ANKRD11 ANKRD26 APC AR ARAF ARFRP1 ARID1A ARID1B ARID2 ARID5B ASXL1 ASXL2 ATM ATR ATRX AURKA AURKB AXIN1 AXIN2 AXL B2M BAP1 BARD1 BBC3 BCL10 BCL2 BCL2L1 BCL2L11 BCL2L2 BCL6 BCOR BCORL1 BCR BIRC3 BLM BMPR1A BRAF BRCA1 BRCA2 BRD4 BRIP1 BTG1 BTK CALR CARD11 CASP8 CBFB CBL CCN6 CCND1 CCND2 CCND3 CCNE1 CD274 CD276 CD74 CD79A CD79B CDC73 CDH1 CDK12 CDK4 CDK6 CDK8 CDKN1A CDKN1B CDKN2A CDKN2B CDKN2C CEBPA CENPA CHD2 CHD4 CHEK1 CHEK2 CIC COP1 CREBBP CRKL CRLF2 CSF1R CSF3R CSNK1A1 CTCF CTLA4 CTNNA1 CTNNB1 CUL3 CUX1 CXCR4 CYLD DAXX DCUN1D1 DDR2 DDX41 DHX15 DICER1 DIS3 DNAJB1 DNMT1 DNMT3A DNMT3B DOT1L E2F3 EED EGFL7 EGFR EIF1AX EIF4A2 EIF4E ELOC EML4 EMSY EP300 EPCAM EPHA3 EPHA5 EPHA7 EPHB1 ERBB2 ERBB3 ERBB4 ERCC1 ERCC2 ERCC3 ERCC4 ERCC5 ERG ERRFI1 ESR1 ETS1 ETV1 ETV4 ETV5 ETV6 EWSR1 EZH2 FANCA FANCC FANCD2 FANCE FANCF FANCG FANCI FANCL FAS FAT1 FBXW7 FGF1 FGF10 FGF14 FGF19 FGF2 FGF23 FGF3 FGF4 FGF5 FGF6 FGF7 FGF8 FGF9 FGFR1 FGFR2 FGFR3 FGFR4 FH FLCN FLI1 FLT1 FLT3 FLT4 FOXA1 FOXL2 FOXO1 FOXP1 FRS2 FUBP1 FYN GABRA6 GATA1 GATA2 GATA3 GATA4 GATA6 GEN1 GID4 GLI1 GNA11 GNA13 GNAQ GNAS GPS2 GREM1 GRIN2A GRM3 GSK3B H1-2 H2BC5 H3-3A H3-3B H3-4 H3-5 H3C1 H3C10 H3C11 H3C12 H3C13 H3C14 H3C15 H3C2 H3C3 H3C4 H3C6 H3C7 H3C8 HGF HLA-A HLA-B HLA-C HNF1A HNRNPK HOXB13 HRAS HSD3B1 HSP90AA1 ICOSLG ID3 IDH1 IDH2 IFNGR1 IGF1 IGF1R IGF2 IKBKE IKZF1 IL10 IL7R INHA INHBA INPP4A INPP4B INSR IRF2 IRF4 IRS1 IRS2 JAK1 JAK2 JAK3 JUN KAT6A KDM5A KDM5C KDM6A KDR KEAP1 KEL KIF5B KIT KLF4 KLHL6 KMT2A KMT2B KMT2C KMT2D KRAS LAMP1 LATS1 LATS2 LMO1 LRP1B LYN LZTR1 MAGI2 MALT1 MAP2K1 MAP2K2 MAP2K4 MAP3K1 MAP3K13 MAP3K14 MAP3K4 MAPK1 MAPK3 MAX MCL1 MDC1 MDM2 MDM4 MED12 MEF2B MEN1 MET MGA MITF MLH1 MLLT3 MPL MRE11 MSH2 MSH3 MSH6 MST1 MST1R MTOR MUTYH MYB MYC MYCL MYCN MYD88 MYOD1 NAB2 NBN NCOA3 NCOR1 NEGR1 NF1 NF2 NFE2L2 NFKBIA NKX2-1 NKX3-1 NOTCH1 NOTCH2 NOTCH3 NOTCH4 NPM1 NRAS NRG1 NSD1 NTRK1 NTRK2 NTRK3 NUP93 NUTM1 PAK1 PAK3 PAK5 PALB2 PARP1 PAX3 PAX5 PAX7 PAX8 PBRM1 PDCD1 PDCD1LG2 PDGFRA PDGFRB PDK1 PDPK1 PGR PHF6 PHOX2B PIK3C2B PIK3C2G PIK3C3 PIK3CA PIK3CB PIK3CD PIK3CG PIK3R1 PIK3R2 PIK3R3 PIM1 PLCG2 PLK2 PMAIP1 PMS1 PMS2 PNRC1 POLD1 POLE PPARG PPM1D PPP2R1A PPP2R2A PPP6C PRDM1 PREX2 PRKAR1A PRKCI PRKDC PRKN PRSS8 PTCH1 PTEN PTPN11 PTPRD PTPRS PTPRT QKI RAB35 RAC1 RAD21 RAD50 RAD51 RAD51B RAD51C RAD51D RAD52 RAD54L RAF1 RANBP2 RARA RASA1 RB1 RBM10 RECQL4 REL RET RHEB RHOA RICTOR RIT1 RNF43 ROS1 RPS6KA4 RPS6KB1 RPS6KB2 RPTOR RUNX1 RUNX1T1 RYBP SDHA SDHAF2 SDHB SDHC SDHD SETBP1 SETD2 SF3B1 SH2B3 SH2D1A SHQ1 SLIT2 SLX4 SMAD2 SMAD3 SMAD4 SMARCA4 SMARCB1 SMARCD1 SMC1A SMC3 SMO SNCAIP SOCS1 SOX10 SOX17 SOX2 SOX9 SPEN SPOP SPTA1 SRC SRSF2 STAG1 STAG2 STAT3 STAT4 STAT5A STAT5B STK11 STK40 SUFU SUZ12 SYK TAF1 TBX3 TCF3 TCF7L2 TENT5C TERT TET1 TET2 TFE3 TFRC TGFBR1 TGFBR2 TMEM127 TMPRSS2 TNFAIP3 TNFRSF14 TOP1 TOP2A TP53 TP63 TRAF2 TRAF7 TSC1 TSC2 TSHR U2AF1 VEGFA VHL VTCN1 WT1 XIAP XPO1 XRCC2 YAP1 YES1 ZBTB2 ZBTB7A ZFHX3 ZNF217 ZNF703 ZRSR2

Column: GCC-61-622-s002.xlsx-Table_S3-Unnamed_0
Genes (19): AMER1 ATRX CCNE1 CENPA CTCF EGFL7 EPHB1 H3-3A KIT MST1R MUTYH MYCN NRG1 PDGFRA POLE RNF43 RPS6KB2 TCF7L2 TP53

Column: GCC-61-622-s002.xlsx-Table_S4-Unnamed_0
Genes (38): ANKRD11 ATRX CALR CBL CDK12 CHD4 CHEK2 CIC DHX15 ERBB3 ERCC1 ESR1 ETV4 FLT4 FUBP1 H3-3A IFNGR1 IKBKE KAT6A KIT MDC1 MTOR MUTYH NEGR1 NTRK2 PAX3 PAX8 PDGFRA PIK3C2B PIM1 PRDM1 PTPRT SETBP1 SH2B3 TET2 TP53 TSC2 ZFHX3
